Source: Rummagene, which extracts columns of genes from supplementary tables. Genes are given as human symbols even where the study used another organism, and not in the table's order.

Genes (53): ADAM28 AFF3 ARHGAP24 BACH2 BANK1 BIRC3 BLK BLNK BTLA CD180 CD19 CD22 CD37 CD40 CD72 CD74 CD79B CXXC5 FCER2 FCMR FCRL1 FCRLA GNG7 HLA-DOB HLA-DPA1 HLA-DPB1 HLA-DQA1 HLA-DQB1 HLA-DRA HLA-DRB1 HVCN1 ID3 IGLL5 JCHAIN LTB MS4A1 NIBAN3 PLPP5 POU2AF1 PTPRCAP RALGPS2 RPL18A RPS23 RPS5 RUBCNL SP140 SPIB SWAP70 SYPL1 TCL1A TPD52 TSPAN3 VPREB3
Column: SYB2-18-218-s001.pdf-0-CD79A; SYB2-18-218-s001.pdf-0-CD79A_1

Genes (46): BACE2 BCL7A BEND5 CCR6 CD200 CDCA7L CLEC17A CNR2 COL19A1 CPNE5 CR2 CXCR5 DBNDD1 DENND5B E2F5 EBF1 FCRL2 FCRL5 KHDRBS2 KLHL14 LARGE2 MACROD2 MZB1 OSBPL10 P2RX5 P2RY10 PAWR PAX5 PCDH9 PKIG PLEKHG1 PNOC PTPRK QRSL1 RAB30 RASGRP3 SNX22 STAP1 STRBP TCF4 TLR10 TMEM156 TNFRSF13B TNFRSF13C TSPAN13 ZNF860
Column: SYB2-18-218-s001.pdf-1-COBLL1; SYB2-18-218-s001.pdf-1-COBLL1_1

Genes (56): ADAM19 BCAS4 BCL11A C12orf42 CD52 CD83 CHD7 CXCR4 CYB561A3 EEF1A1 EEF1B2 EEF1G HIP1R HLA-DOA HS3ST1 ISG20 LBH MT-ATP8 MT-ND4L NT5E PDLIM1 RACK1 RIC3 RPL10 RPL10A RPL11 RPL12 RPL13 RPL18 RPL19 RPL23A RPL29 RPL3 RPL30 RPL32 RPL37 RPL7A RPL8 RPLP0 RPS15 RPS18 RPS19 RPS2 RPS21 RPS25 RPS27 RPS27A RPS3A RPS6 RPS8 RPSA RRAS2 SEL1L3 SNX2 STAG3 ZCCHC7
Column: SYB2-18-218-s001.pdf-2-CTA-250D10_23

Genes (51): ADK AIM2 ARID5B BTG1 CCR7 CDK14 CLMB CNFN EAF2 EEF2 FAM3C FCGR2B H4C3 HLA-DMA HLA-DMB IFT57 IRF8 KMO LIMS2 MEF2C NOP53 PALM2AKAP2 PARP1 PHACTR1 PLEKHF2 PPM1K RHOH RPL13A RPL14 RPL15 RPL17 RPL21 RPL26 RPL28 RPL34 RPL35 RPL35A RPL36 RPL41 RPL5 RPS10 RPS12 RPS15A RPS16 RPS29 RPS3 RPS4X RPS7 SYNGR2 TCTN1 TSTD1
Column: SYB2-18-218-s001.pdf-3-PARP15

Genes (54): AGPAT5 BTK CCDC32 CD1C CD81 CD82 EZR FADS3 FAU FCRL3 FOXP1 GPR18 HMGN1 HSP90AB1 IKZF3 IL2RG IL4R ITM2C KIAA0040 KLF2 LIMD2 LMBRD1 LPAR5 METTL8 MT-CYB MT-ND3 NPM1 P2RY14 PDE4B PLD4 RABEP2 RPL37A RPL38 RPL39 RPL9 RPLP1 RPS20 RPS28 SETBP1 SHMT2 SIT1 SLC38A1 SMC6 SMIM14 SP100 STK17A TAGAP TIFA TMEM243 TOP6BL TRAF5 TTN ZNF107 ZNF296
Column: SYB2-18-218-s001.pdf-4-SEC62

Genes (54): ADARB1 ANAPC16 APPL1 ARHGAP15 BIN1 CAMK1D CAMK2D CCDC50 DCK DIPK1A EEF1D EIF1AY ELOVL5 ETS1 FCHSD2 GAPT GGA2 HINT1 IMPDH2 MARCKSL1 MBD4 MOB3B MTSS1 NACA OFD1 ORAI2 PDCD4 PPP1R14A PPP3CC PTPN6 RP9 RPL22 RPL22L1 RPL24 RPL27 RPL4 RPL6 RPLP2 RPS11 RPS13 RPS14 RPS26 RPS9 RPSA2 SELL SH3BP5 SMARCB1 SNX29 STX7 SYVN1 TNFAIP8 TRAF4 USP6NL UVRAG
Column: SYB2-18-218-s001.pdf-5-POLD4

Genes (54): ACP5 AIDA ATP6V1G1 BASP1 BCL2 BLOC1S2 BTG2 C11orf24 C12orf57 CCNG2 CD53 CERS4 CIITA CIRBP DRAM2 EIF3F EIF4A2 FXYD1 GPR160 GPR183 HHEX HLA-DRB5 HNRNPA1 HSPE1 JUN LSM7 LY86 MT-CO1 MT-CO2 MT-ND6 NFKB2 NT5C OPN3 PDE7A PEBP1 PHB2 PLCG2 PLEKHA2 PNISR PNRC1 PPIA PPP1R16B RAC2 RNASEH2B RPS4Y1 S1PR1 SEMA4B SLAMF1 SLC25A42 SMAGP ST6GAL1 UGCG ZDHHC21 ZNF92
Column: SYB2-18-218-s001.pdf-6-LINC-PINT

Genes (53): ANKAR ANXA6 APEX1 ARHGAP17 CCT3 CHCHD10 CLEC2D EIF3E ERP29 EVL FAM43A FBL FDFT1 FGD2 FUT8 GPATCH11 GUCD1 HNRNPL HSH2D IL16 IRF4 ISCU ITPR1 LAT2 LTBP3 MAP4K1 MAPK13 MAT2B METTL21A MT-CO3 NOC3L NSD3 NUAK2 NUCLEOLIN PAOX PHF1 POLD2 PRKCB PXK RAN RCSD1 RPL31 SF1 SIPA1L3 SNX3 SPTBN1 SRSF7 TESK2 TUT4 TXNIP UBE2D2 UCP2 WDR74
Column: SYB2-18-218-s001.pdf-7-NCR3

Genes (55): ABLIM1 ALOX5 ATIC BEX2 C1QBP CARD11 CCT2 CD69 CDC123 CHD2 CHPT1 CIAO2A CNN2 CYFIP2 CYSLTR1 DCTPP1 DDHD2 DOP1B EIF3D HDAC1 HDAC9 HERPUD1 HSPA8 KPNA5 LSM2 LY9 MGAT5 MIF MT-ND5 MYO1E NCOA3 OCIAD2 P2RY8 PIM2 PPP1CC PRMT1 RABEP1 RBM38 RIPOR2 SESN1 SET SLAMF6 SP140L TAPT1 TBC1D10C THRAP3 TMEM131L TMEM154 TUBB UBXN1 USP11 UXT ZFP36L1 ZNF581 ZNF821
Column: SYB2-18-218-s001.pdf-8-SP110

Genes (54): ATOSA BBX CALHM6 CCNB1IP1 CCNI CEPT1 CHMP7 DARS1 DDAH2 DDX6 DNPH1 EPC1 FAABTP FAM107B FUS HNRNPDL ITSN2 KDM4C KRT10 LAPTM5 LHPP MATR3 MRPL39 MTG1 MYC NASP PAPOLA PRKD2 PWP1 RCN2 REL RFX5 RPA3 RPL36A SARAF SELENOH SINHCAF SLC50A1 SNRPD2 SPCS2 SS18L2 SSBP2 STMN1 TAF1D TBC1D5 TOMM7 TRAF3IP3 TRIM13 WDFY4 ZBED5 ZBTB20 ZBTB24 ZNF431 ZNF880
Column: SYB2-18-218-s001.pdf-9-ACAP1

Genes (55): ABHD14B ACADM ACBD3 ACYP2 ANKRD44 ARL14EP ARL4A ATF7IP BTN2A2 CCT4 CCT7 CDC40 CENPC COX7C CSK CYB5A DNAJC10 EIF2S3 EIF3L EML4 ERH FOXO1 GLS H1-3 HMGN4 HSPD1 IMP3 IQCB1 IRAG2 KIF20B KRR1 LAMTOR5 NDUFAF4 NGDN NGLY1 NHP2 NOP58 NSMCE3 NUP88 PCBP2 PSIP1 RNGTT RPL27A SLC25A38 SNU13 SNX5 SRSF5 ST13 TAF7 TLE5 TRIM22 UBIAD1 WASHC4 XRCC6 ZNF141
Column: SYB2-18-218-s001.pdf-10-FNBP4

Genes (56): ADD1 ATP10D ATP5PO ATXN10 BLCAP BRIX1 BTF3 CCNQ CDKN1B CFAP97 CNPPD1 EAPP EIF3H EIF4B EIF5A GTF3A HMGN2 HNRNPA0 KHDRBS1 L3MBTL3 MALT1 MCM5 MED10 MRPS18B MZT2B NGRN NIPA2 NOB1 NUP107 OSGEP PHF14 PIKFYVE PPHLN1 PPIH PRDM2 RB1 RBBP7 RINL SECISBP2L SLC25A6 SMARCC1 SMDT1 SSR2 TNFRSF14 TRIM38 TRMT112 UBA52 UBE2E2 UBE2I UBTF UPF3B WDR77 ZFP14 ZNF22 ZNF292 ZNF75A
Column: SYB2-18-218-s001.pdf-11-SOD1

Genes (56): ABCE1 ABT1 ANP32E AP3B1 APOBEC3C ARF6 BUB3 BUD23 CCDC91 CDK4 CLNS1A CWF19L2 DEGS1 DPF2 EGLN2 GLO1 HSPA4 KMT2E MAP3K8 MCM3 MDH1 MITD1 MOB4 MORC3 MPHOSPH8 MRFAP1L1 MTRFR MZT2A OCIAD1 OXA1L PSMC6 PTOV1 PUM3 RNPS1 RRP15 RSL1D1 SDHD SEPHS2 SGSM3 SMARCE1 SNRNP40 SRM TMEM109 TMEM134 TMEM230 TOMM20 TRAPPC6A TTC3 UBA2 UBE2N URI1 UTP23 VMA22 VPS51 ZC3H8 ZNF302
Column: SYB2-18-218-s001.pdf-12-APH1A

Genes (56): AGTRAP ANXA5 ASGR1 ATP6V0B BLVRB CAPG CDA CFD CFP CKAP4 CLEC7A CPVL CST3 CTSB CTSD CTSH CYP1B1 DMXL2 DUSP1 DUSP6 EVI2B FCGR1A FCGRT FTL GABARAP GAS7 GRINA GSTP1 HEBP2 IGSF6 IRAK3 LAMTOR4 LGALS1 LGALS3 LRRK2 LTA4H MEGF9 MT-ND1 MYO1F NUP214 OGFRL1 PGD POU2F2 PSAP PTPRE RBP7 RNF130 S100A10 SDCBP SERPINB1 SLC11A1 SPI1 TIMP2 TMEM176A TMEM176B VIM
Column: SYB2-18-218-s001.pdf-14-C4orf48

Genes (54): ADA2 AHNAK ANPEP AP1S2 ATP5F1E C19orf38 CAST CD163 CD300E CD36 CD44 CREB5 CTSZ DENND10 ELOB FBXL5 FGR GLIPR2 GLRX HIF1A IFNGR2 IQGAP1 ITGAM LILRA5 LILRB2 LILRB3 MARCKS MCEMP1 MCL1 METTL9 MGST1 MSRB1 NAGK NFAM1 NUMB PAK1 PLEC PPT1 PRAM1 PTAFR RAB11FIP1 RNASE2 RNASE6 RXRA SNX10 SULT1A1 SYK TCIRG1 TGFBI TLR4 TNFRSF1B TNFSF10 VMP1 ZNF106
Column: SYB2-18-218-s001.pdf-15-HCK

Genes (57): ACAP2 ALDH2 ANXA2 AQP9 ASGR2 ATP6V0D1 BACH1 BST1 C5AR1 CCDC88A CD33 CEBPB CKLF CLEC4A CLEC4E CNPY3 CRTAP CYP27A1 EHBP1L1 EMILIN2 ENTPD1 FES GAPDH GLIPR1 GNAI2 GRB2 GRK2 HK3 HMGB2 IFI30 JUNB KCNE3 KIAA0930 LILRA2 LST1 LYST MACROH2A1 NACC2 NCF4 NDUFB1 PGLS PLXDC2 POLE4 RAC1 RASSF2 SIRPA SLC16A3 SLC7A7 STAB1 TLR2 UBE2D1 UQCRQ VNN2 VSIR ZBED11 ZEB2 ZNF385A
Column: SYB2-18-218-s001.pdf-16-SAMHD1

Genes (55): ACSL1 AGTPBP1 ANXA1 AP2S1 APOBR ATP6V1B2 BAZ2B CCNY CCR2 COX8A CPPED1 CR1 DICER1 DPYSL2 DYSF EVI2A GASK1B GNG5 GNS HNMT HRH2 LCP1 LRRFIP1 LY96 MAP3K3 MT-ND4 MTDH NADK NBPF10 NLRP12 NPC2 P2RY13 PAK2 PDXK PILRA PLSCR1 QKI RAB27A RAB31 RAB3D RBM47 SCPEP1 SERP1 SGK1 SHTN1 SLC43A2 SLC8A1 SMCO4 SULF2 TALDO1 THEMIS2 TMEM167A TMEM205 UBE2R2 USP3
Column: SYB2-18-218-s001.pdf-17-OSCAR

Genes (56): ACTR2 APAF1 ARAP1 ARHGAP26 ARRB2 ATP5MC2 ATP5ME ATP6V0A1 BLVRA CCR1 CD86 CHP1 CIMAP1B CRISPLD2 DOK3 DSC2 EFHD2 EIF4A1 EIF4EBP1 FOLR3 GLT1D1 GM2A GMFG GNB2 HSBP1 IER3 IRF2BP2 ITGB2 LACTB LGALS9 LILRA6 LMO2 LTB4R LTBR MAFB MEFV MT-ATP6 MT-ND2 PLAUR PLXNB2 PPP1R9B PRKCD PYGL RASGRP4 RASSF4 RHOG RHOQ SIRPB1 SIRPB2 SKAP2 SMARCD3 STXBP2 TET2 TFEC UBR4 ZNF467
Column: SYB2-18-218-s001.pdf-18-LINC00937

Genes (33): ACAA1 ADA ADGRE1 AMPD2 ARAP2 ARRB1 CASP5 CDC42EP2 CHST2 CKS1B EPS8 HSPH1 ICAM2 MPC1 MXD3 PAPSS2 PCGF5 PDLIM5 PHTF2 PJA2 PTP4A3 RAB10 RABGAP1L RBBP8 SCLT1 SNAPC3 STX11 TAGLN TNFRSF8 TPPP3 WDR11 ZDHHC1 ZMIZ1
Column: SYB2-18-218-s001.pdf-39-AP2A1

Genes (55): ARHGAP15 C12orf57 CCR7 CD2 CD27 CISH EEF1A1 EEF1B2 EEF1G ETS1 EVL FLT3LG GIMAP5 GIMAP7 GPR183 HSPA8 IFITM1 INPP4B KLF2 LCK LEF1 MAL NOSIP NPM1 PTPRCAP RPL10 RPL10A RPL13 RPL14 RPL18A RPL23A RPL3 RPL30 RPL32 RPL5 RPLP0 RPS12 RPS15A RPS18 RPS19 RPS21 RPS23 RPS25 RPS27 RPS27A RPS29 RPS3 RPS4X RPS5 RPS6 RPSA SARAF SPOCK2 TLE5 TRAT1
Column: SYB2-18-218-s001.pdf-58-TCF7

Genes (56): BTG1 CAMK4 CD40LG CD5 CD52 CD6 DGKA EEF2 FCMR H4C3 HINT1 HNRNPA1 IL2RG ISG20 ITM2A LBH LEPROTL1 LIME1 MYC NOP53 OCIAD2 PCED1B PEBP1 PIM2 PRDX2 RACK1 RCAN3 RGCC RHOH RPL11 RPL17 RPL18 RPL19 RPL24 RPL29 RPL34 RPL35A RPL36 RPL37 RPL38 RPL41 RPL7A RPS10 RPS14 RPS15 RPS16 RPS2 RPS7 RPS8 S1PR1 SIT1 SKAP1 TAGAP TC2N TPT1 TRAF3IP3
Column: SYB2-18-218-s001.pdf-59-RPS3A

Genes (53): ACAP1 BCL11B BCL2 BIN1 BIRC3 CD28 CD7 EEF1D EIF3E GATA3 GIMAP4 GYPC ITK MIF MT-ND4L MZT2A MZT2B NACA PBXIP1 PIK3IP1 PIM1 RORA RPL12 RPL13A RPL21 RPL22 RPL26 RPL28 RPL31 RPL35 RPL36A RPL36AL RPL39 RPL4 RPL6 RPL8 RPS20 RPS28 SCML4 SH3YL1 SLFN5 SNRPD2 SOD1 SSR2 SYNE2 TESPA1 THEM4 THOC3 TOMM7 TRABD2A TRADD TSTD1 TTC39C
Column: SYB2-18-218-s001.pdf-60-RPL9

Genes (55): ABLIM1 ARID5B ARL4C B2M BEX2 BTF3 CCND2 CCR6 CD247 CD96 CDC25B CFAP36 CLEC2D CRIP2 CYTIP DPP4 EEIG1 EPHX2 FAU FBLN5 ID3 ITGA6 LAT LDLRAP1 LY9 MT-CYB ODF2L OPTN OXNAD1 PLAAT4 PPP1R2 PSIP1 RAC2 RASGRP1 RPL15 RPL27 RPL37A RPLP1 RPLP2 RPS13 SELENOM SFXN1 SIRPG SLAMF1 SLC38A1 STMN3 SUSD3 TBC1D10C THEMIS TMEM204 TMEM238 TNFRSF25 TNFRSF4 TSHZ2 ZAP70
Column: SYB2-18-218-s001.pdf-61-PASK

Genes (52): ADTRP ANK3 ANXA2R ATP6V0E2 ATP8B2 CD69 CMTM8 CNN2 COX7C CXCR3 CXCR4 DENND2D EIF3F EIF4A2 FXYD1 FXYD5 GCSAM GPR171 GSTK1 HMGN1 HMOX2 HSP90AB1 HSPB1 KCNA3 KLRB1 LSR LTA MDFIC NELL2 NSG1 PCSK1N PHF1 PI16 PLCG1 PLEKHB1 PRKCH PRKCQ PRORP RAN RBL2 RIC3 RPS4Y1 RPSA2 SERINC5 SOCS1 SUPT3H TCEA3 TECR TNFAIP8 TRAF1 TRIB2 UBASH3A
Column: SYB2-18-218-s001.pdf-62-NPDC1

Genes (57): ABHD14B ADD3 AKTIP ANKRD12 APBB1 APRT ASF1A BNIP3 BOLA3 CALM1 CCDC167 CD320 CDKN1B CFAP97 CIRBP CLDND1 CORO1B CRIP1 CYLD DDX24 DNAJB1 EIF3H EML4 EPC1 FAM107B FKBP11 GCC2 GIMAP1 GOLGA8B GPRIN3 HELB HSPD1 HSPE1 IL16 ITGB7 LINS1 MCUB MGAT4A MLLT3 MT-ATP8 MTRFR MYL12A NMT2 PPP3CC PRKCA RETREG1 RPS26 RPS9 SH2D3A SHISAL2A SLFN12L SNRPN STK17A TMEM123 TMEM35B TNIK UXT
Column: SYB2-18-218-s001.pdf-63-NMRK1

Genes (55): AAK1 ANXA6 AP3M2 BUB3 C16orf54 C1QBP CCSER2 CDC14A CHMP7 CNBP COMMD6 CUTA CYFIP2 EIF4B EPB41 ERN1 FAM162A FBL FBXO32 FOXP1 HNRNPA0 HNRNPF ICAM2 IMPDH2 KDSR KLF12 LY6E MAF MAT2B MRFAP1L1 NGRN NIPAL3 NUCLEOLIN P2RY10 PDE3B PDE7A PPA1 PRDM1 REXO2 RHOF SH2D1A SMDT1 SOCS2 SPTAN1 STAT4 SYTL1 TMC8 TMEM243 TNFSF8 TOMM20 TUBB TXNIP UBE2D2 ZBTB25 ZNF101
Column: SYB2-18-218-s001.pdf-64-ORMDL3

Genes (56): ANAPC16 ANP32B ATF7IP2 ATIC C19orf53 CASP6 CCDC66 CCT4 CCT7 CD59 CLPP DDIT4 DIMT1 ESYT1 GIMAP2 GPX7 GTF3A H1-3 HAX1 HNRNPLL ICAM3 LIMD2 MED10 MEI1 NDFIP1 NFATC2 NHERF1 NSD3 ORAI1 PDE4B PHB2 PNRC1 PTGER2 PTGES3 RSL1D1 S1PR4 SATB1 SESN1 SH3BP5 SIGIRR SKP1 SLC2A4RG SPTBN1 SRP9 SS18L2 ST13 STK4 SUN2 TMEM106B TMEM263 TNFRSF10A TPD52 TXK URI1 ZC3HAV1 ZNF862
Column: SYB2-18-218-s001.pdf-65-PDCD4

Genes (55): ABRACL ADH5 CA5B CCDC107 CCT3 CD48 CDC42SE2 COX6C DAD1 DDX6 DNAJB9 DNAJC19 DUT EIF3L EIF5A ENOSF1 ERG28 ERGIC2 FAS FNTA FUS FUT7 HMGN4 HNRNPDL IMP3 KRR1 MAP4K1 NAP1L4 NOP58 NSA2 PARP1 PIK3R1 POLR3GL PPM1K PRPS1 PTPN7 RASSF7 RBM4 RPL27A SBDS SLC25A38 SNU13 SP140 SPCS1 SRSF7 TAF1D TBC1D4 THAP7 TMC6 TRAPPC6A TUT4 UBE2N UBIAD1 UBXN1 XRCC6
Column: SYB2-18-218-s001.pdf-66-RRP1B

Genes (53): ADSL AIP APEX1 ARHGEF3 ATP1A1 DARS1 DBP DEF6 DOCK10 DYRK2 ELOVL5 ERH EZR G3BP1 GALT GLOD4 GORASP2 HMCES ISCU LMAN1 LPIN2 LSM5 MEAF6 METTL23 METTL5 MFNG MRPS18B NDUFV2 NSMCE3 NUDCD2 P2RY8 PAFAH1B3 PCBP1 PDCD5 PPIA PRMT2 RASA3 RCN2 RNF214 RPA2 SF1 SORBS3 SRM SSB ST3GAL1 STMN1 SYPL1 TBCC THAP11 TOB1 TRMT112 TSR2 UBA2
Column: SYB2-18-218-s001.pdf-67-STX17

Genes (56): AKR1B1 ATP5PO BLOC1S4 BRIX1 C9orf78 CACYBP CCNI CCT2 CDK4 CDK6 CEP57 CIB1 DDX18 DEGS1 EIF2S3 EIF3D GBP5 GIMAP6 HDAC1 IKZF1 IL27RA ILF2 KHDRBS1 KLHDC2 KRT10 LDHA MAD1L1 MATR3 MDH1 MPHOSPH8 MRPL17 MT-ND6 NHP2 NOL7 NSMCE1 PCBP2 PPIH PRMT1 RESF1 RNF167 RPL7 RPS27L SDAD1 SEC11C SESN3 SINHCAF SNRPA SNRPF SSBP1 STING1 SYNRG TMED4 TNFRSF14 UBQLN2 UQCRB VPS51
Column: SYB2-18-218-s001.pdf-68-GLS

Genes (55): APOBEC3G B2M BIN1 CD247 CD27 CD7 CD81 CLEC2D DENND2D DUSP2 EOMES ETS1 EVL FGFBP2 GIMAP4 GIMAP7 GYPC GZMB HLA-A HLA-C ISG20 ITM2A KLF2 LBH LIME1 LITAF LYAR MATK MT-ATP8 NCR3 NHERF1 OPTN PAXX PRKCH PYHIN1 RAC2 RORA RPL23A RPL3 RPS15A RPS18 RPS19 RPS25 RPS29 RPS3 RPSA S1PR1 SIT1 SKAP1 SPOCK2 TBC1D10C TIGIT TLE5 XBP1 ZAP70
Column: SYB2-18-218-s001.pdf-79-HCST_1

Genes (56): APMAP ARHGAP15 C12orf75 C1orf21 CALM1 CD69 CD96 CHST12 CXCR6 EEF1A1 FCRL6 FKBP11 HLA-B ITGB7 LAG3 LAT LDHB LY9 MT-CYB MYBL1 MYL12A NPM1 OCIAD2 PLEKHF1 PPP2R2B PPP3CC PSMB9 PTGDR PTPN4 RHOH RPL10 RPL10A RPL13 RPL14 RPL30 RPL5 RPL7A RPS12 RPS14 RPS21 RPS23 RPS27A RPS4X RPS5 RPS6 RPS7 S1PR5 SCML4 SH2D2A SLAMF6 STAT4 TBX21 TGFBR3 THEMIS TSEN54 XCL2
Column: SYB2-18-218-s001.pdf-80-CXCR3

Genes (55): ACAP1 ADGRG1 ADRB2 ANXA2R ANXA6 ARPC5L CBLB CCDC107 CD5 CD52 CD6 CD99 CDC25B CLEC2B CLIC3 COL6A2 EEF1B2 FCMR FLT3LG GNLY GPR171 HLA-E HMOX2 IKZF3 JAKMIP1 KIF21A KLRC3 LY6E NFATC2 PCED1B PRR5 PTPN7 RAB29 RASGRP1 RHOF RPL17 RPL18A RPL19 RPL26 RPL32 RPL34 RPL35 RPL36 RPL36AL RPS15 RPS3A SLC38A1 SLFN5 SNRPD2 SSR2 SYTL2 TAGAP TSTD1 TTC16 ZBTB38
Column: SYB2-18-218-s001.pdf-81-AC006369_2

Genes (55): ABHD17A BCL11B BUB3 CALR CD320 CTSC EEF1D FYN H4C3 HINT1 HNRNPA1 HNRNPF HSP90AB1 ITK KLRK1 LTB MIF MYL12B NUCB2 PARP8 PDCD4 PDIA3 PEBP1 PIM1 PPIB PPP2R5C PRMT2 PSME1 PTGER2 PTPRC RAN RBL2 RPL11 RPL28 RPL29 RPL35A RPL37 RPL41 RPS10 RPS2 SARAF SLAMF1 SLAMF7 SLFN12L SOD1 SUN2 SYNE1 TAP1 TCF7 TMEM35B TRAF3IP3 TRAT1 TXNIP UBB XCL1
Column: SYB2-18-218-s001.pdf-82-RPLP0

Genes (55): ARL6IP1 BTG1 CCDC167 CCSER2 CD160 CISH CLDND1 CNN2 CYTIP DDX24 EEF1G ERN1 EZR FCRL3 GATA3 GCC2 HSP90AA1 IL2RB MAT2B MRFAP1L1 MT-ND5 NCALD NOP53 NPDC1 NSG1 NUCLEOLIN ODF2L OFD1 PCSK1N PFN1 PITPNC1 PPIA PRDM1 PRDX2 PRKACB PRSS23 RASAL3 RASSF1 RNF167 RPL18 RPL21 RPL6 RPS16 RPS26 RPS4Y1 RUNX3 SP140 SPCS2 SYTL1 SYTL3 TECR TNFSF14 TUBB UBASH3A YWHAQ
Column: SYB2-18-218-s001.pdf-83-KCNA3

Genes (55): ARHGDIB ARHGEF3 BTN3A2 CAMK4 CCND2 CDK2AP2 CEP78 CRTAM CYFIP2 DDIT4 EIF4A2 FAM107B FASLG GIMAP1 GLCCI1 GNG2 GUK1 HLA-F HMGN1 HSP90B1 HSPA5 HSPE1 IL16 INPP4B KLF12 KLRC1 KRT10 LIMA1 LMAN1 MBP MT-CO1 MZT2B OASL ORMDL3 PDIA6 PHF1 PLCG1 PRKCQ PSIP1 RPA2 RPL38 RRAS2 SEC11C SIRPG SNRPN SPN SRSF7 SS18L2 SYNRG TNIK TOMM7 TOX TRAF1 USP11 ZNF22
Column: SYB2-18-218-s001.pdf-84-IMP3

Genes (54): AAK1 BATF BEX2 BOLA3 CCT7 CD47 CD53 CIRBP CNBP CRIP1 DAD1 DAXX DHRS7 DNAJB9 GOLGA8B GTF3A HMGN4 HNRNPA0 ICAM3 IFT25 KRTCAP2 LAIR2 MAP4K1 MED10 MT1E MT2A MTRFR MZT2A NOSIP ORAI1 OXCT1 PARP15 PBXIP1 PPP1CA PSMA5 PSMB8 RACK1 RPL15 RPL24 RPS28 SELENOM SFXN1 SHFL SLC25A38 SPCS1 STMN1 SUB1 SUPT3H TPD52 TRAF5 TTC38 WDR54 ZFP36L2 ZNF428
Column: SYB2-18-218-s001.pdf-85-ARHGAP25

Genes (57): ADH5 APRT ARAP2 ASF1A ATP5IF1 ATP6V0E2 BLOC1S4 BTN3A1 C19orf12 CARD11 CCDC88C CFAP97 CORO1A CYB561 DEF6 EIF5A ERG28 GIMAP6 GPRIN3 HNRNPDL IDH2 JAK1 KLRF1 LCP2 LEPROTL1 LRBA MANF MEAF6 MIB2 MT-ND6 NAP1L4 NELL2 NMT2 NPRL2 PARP1 PCID2 POLR3GL PPM1K PTGES3 PYURF RCN2 RPL12 RPL27 RPL31 S1PR4 SELENOK SIGIRR SKP1 SRI TERF2IP TMA7 TMEM109 TMEM14A TMEM238 TTC39C URI1 USP28
Column: SYB2-18-218-s001.pdf-86-LIMD2

Genes (51): ABHD14B ABT1 AIP AKR1B1 ATP2B4 BTN3A3 BZW1 CD28 CDC42SE2 COX7C CUTA DNAJB1 DNAJC1 DNAJC19 EIF3F EPB41 FUS GIPC1 GLS GPR183 HACD3 ITGA4 LLGL2 MEI1 NGRN NOP58 NSMCE3 NUCKS1 OXNAD1 PATL2 PNRC1 PPP1R18 PRMT1 PTPN22 RALGDS RPS20 SAP18 SHISA5 SLC75A1 SNU13 SSBP4 STK4 TFDP2 THRAP3 TMC6 TMC8 TOMM5 TRMT112 UBLCP1 VPS13A XRCC6
Column: SYB2-18-218-s001.pdf-87-EBP

Genes (57): ACAA2 AMZ2 ANAPC16 ANKRD12 AQP3 ARF6 ATP8A1 BTF3 C9orf78 CCT3 CCT4 CDKN1B COX6C DDOST DIP2A EDF1 EPC1 GBP1 GIMAP2 GLOD4 GPKOW GSTK1 HDAC1 HENMT1 LPXN MAD1L1 MAGOH MATR3 MRPL10 MT-ND3 NAE1 OSTC P2RY8 PLEKHA1 POFUT4 POLR1H PRPS1 PRR5L PSME2 PTRH1 RESF1 REXO2 RNF126 RPL37A RPS27L RPSA2 RUVBL1 SDF2L1 SSBP1 SUMO2 TBCC TMEM59 TRIR TRPV2 TUT4 UBE2N UXT
Column: SYB2-18-218-s001.pdf-88-POLR2K

Genes (57): ARHGEF1 BCL2 BCL7C C11orf58 CCDC91 CCT2 CD48 CISD3 CLPP CYCS DDX6 DTD1 EMC4 EMP3 ERH FNTA H1-3 HAX1 HDDC2 HNRNPA3 ILF2 IRF1 ITGB1BP1 KHDRBS1 KMT2E KRR1 LMAN2 NACA NCOA7 PCBP1 PIK3IP1 PIK3R1 PILRB PSMA6 RBM8A RNPS1 RPL8 RPLP2 SCP2 SELENOW SET SLC2A4RG SNRNP40 SPTAN1 SRPRA TAF7 TBCB TES THAP11 TMCO1 TMEM223 TMEM230 TNFAIP8 UBC UBE2D2 UFC1 ZNF600
Column: SYB2-18-218-s001.pdf-89-RPL36A

Genes (56): ACP1 ATM C19orf53 CDK17 CIB1 DDX5 EAPP ECHDC2 EIF3G ESYT1 FAM162A FAS GNL1 GORASP2 GPR65 HMCES ID2 IGSF8 IL12RB1 JADE2 KLHDC2 LSM2 METTL23 METTL5 NDUFAF4 NIP7 PA2G4 PIM2 PIN1 PPHLN1 PPIH PPP1R35 PSMB10 PSMC5 PUF60 PWP1 RAB9A RASSF7 RBM4 REST RINL RNF113A RNF125 RPL13A SDAD1 SDHA SESN1 SH3BP5 SNRPB SRP9 STMN3 SUMO1 THEM4 TMED9 UBE2L6 VBP1
Column: SYB2-18-218-s001.pdf-90-TMED2

Genes (57): ADA APBB1IP ARID5A ATIC ATP5MC3 C14orf119 CASP8 CDC123 CDK4 COPS8 DDX18 DENND1C ECH1 ERGIC2 FBL G3BP1 HNRNPR LSM14A MAP2K2 MCM3 MGAT4A MPHOSPH8 MRPS6 N4BP2L2 NDUFA12 NDUFA5 NDUFV2 NUDCD2 PHB1 PHB2 PLAAT3 PPP1R2 PPP1R7 PRKD2 PTMS RAD21 RASA2 RFC1 RRP1B SNRPG SRM SRPK1 SSB TEX264 TGIF1 TMEM50B TRADD TRAPPC4 TSC22D4 UBE2V1 UBXN1 UCHL5 UCP2 VCP YARS1 ZMYND11 ZRANB2
Column: SYB2-18-218-s001.pdf-91-EML4

Genes (55): ARID5B ATAD1 BRIX1 CCNDBP1 CDC26 CDK6 COX20 CXCR4 DCK DERL1 DNAJB14 DUSP11 DUT ECI2 FNBP4 GADD45B GBP4 GHITM HNRNPL HSPA9 MDH1 MLLT6 MMADHC MRPL43 NELFCD NFATC3 NGDN NOL7 OCIAD1 OTUB1 PBDC1 PDCD5 PDLIM2 PITHD1 POLR2C PPA1 PSMA3 PSMC4 PSMD8 RBBP7 RDH14 RPAP2 RTRAF SAMD9 SDHC SMARCE1 SNRPA SNRPF SPSB3 SRPRB SRSF2 THYN1 UBA2 UBTF ZNF276
Column: SYB2-18-218-s001.pdf-92-DYRK2

Genes (54): ABCF1 ABI3 ALDH9A1 ANKRD44 ANP32E APOBEC3C BAX BUD23 CEP57 COPS6 CRELD2 CYB5B ENOPH1 ERAP2 FDX1 FGFR1OP2 GADD45GIP1 HERPUD2 HMGN3 ISG15 ITGAL LDHA LPIN1 LRIF1 MAP4 MRPL34 MRPL50 MRPS18B NAXE NHP2 NUDT5 PDCD7 PDIA4 POP4 PSMC2 PSMD6 RNF5 RO60 RWDD1 SASH3 SBDS SCAMP2 SNRPA1 SNRPD3 SRSF11 TAF1D TINF2 TMED4 TMEM243 TRANK1 TRIM22 U2SURP VPS51 ZGPAT
Column: SYB2-18-218-s001.pdf-93-BCAS2

Genes (55): ADRM1 AHSA1 ARIH2 ARL14EP ATXN10 BBX C1QBP CACYBP CWF19L2 CX3CR1 CYB561D2 EIF5B EMC7 EPRS1 FCER1A GNPTAB HARS1 HLA-DPA1 HLA-DPB1 HLA-DQA1 HLA-DRA HLA-DRB1 HSPD1 INO80E ITFG2 KRAS LYPLA2 MCUB MDFIC MESD MICU2 MRPL3 MRPS12 MTG1 NAA10 NCK1 NDUFA9 NT5C NXT1 PDAP1 PDCD2 PHAX PMPCB POP5 PPM1G PSMC3 RANBP1 SDHD STAT1 TAF15 TGS1 TMED10 TRAPPC6A TXNDC9 ZNF800
Column: SYB2-18-218-s001.pdf-94-NUDT16L1

Genes (56): ADAM28 AFF3 AHR ALDH2 BASP1 BATF3 CACNA2D3 CD1C CD1D CD1E CD33 CIITA CLEC10A CLIC2 CST3 DEGS1 EIF2AK4 ENHO ETS2 FABP5 FAM162A FCGR2B FLT3 GSN HDAC9 HLA-DMA HLA-DMB HLA-DOA HLA-DQA2 HLA-DQB1 HLA-DRB5 HMGA1 IL13RA1 IL18 ITGB7 KCNK6 LGALS2 LY86 MAP4K1 MGST2 NDRG2 NOPCHAP1 NREP PEA15 PKIB PLD4 PON2 PPA1 PRCP RASA4 RTN1 SPATS2L SPINT2 TMEM109 TMEM14C UVRAG
Column: SYB2-18-218-s001.pdf-95-CD74

Genes (57): ADAM15 APEX1 ARHGAP31 ARHGAP5 ATP1B1 BCL11A BZW2 CCDC50 CCDC88A CCNB1IP1 CCSER1 CD180 CD200R1 CD300C CHLSN COL9A2 CPVL CRIP3 CYP2S1 DST EPB41L2 GAS6 GNG7 HIP1 HLA-DOB HLA-DQB2 HPS5 IGFBP7 IRF4 LGMN LILRB4 MAGEF1 MAP3K20 MS4A4E MYCL MYO1E NAV1 NIPSNAP3A NRROS OPN3 P2RY14 P2RY6 PEBP1 PHACTR1 PPP1R14B PRPF19 REPIN1 SEMA4A SERPINF2 SPNS3 ST14 STK38L TMEM273 TMEM8B TMEM97 UCK2 UPK3A
Column: SYB2-18-218-s001.pdf-96-ALCAM

Genes (56): ACAA1 ADAM8 ADISSP AHCY BCKDHA BTN2A2 C1QBP CAMK1D CAT CCDC6 CD86 CLEC4A CTNNBIP1 CTNND1 CTSH CTSZ CYC1 DCTPP1 DECR1 DSE DUSP23 FGD2 HAVCR2 HDAC3 IDH3A IGFLR1 IMPA2 IMPDH2 LMNA LRRK1 MAN2B1 MRPL3 MRPS15 MTMR11 MTMR14 NME1-NME2 PAK1 PCBD1 PPA2 PPIA PTRHD1 RAB34 RNASE6 RNH1 RUFY3 SAMHD1 SEC13 SLC1A5 SLC25A5 SLC38A1 SYNGR2 TCTN3 TRAP1 UBE2E2 WDFY4 WDR41
Column: SYB2-18-218-s001.pdf-97-RPLP0

Genes (57): ABI3 AIMP2 ANXA2 ATP2B1 ATXN10 BUD23 CALHM2 CFP COMMD9 CSF2RA DDOST DNPH1 DNTTIP1 EEF1E1 EIF3L ELMO1 ELOVL1 ETHE1 ETV6 EXOSC5 FNIP2 GGCT GLB1 HMGN1 IL1B KDM2B LGALS9 LSP1 MACROH2A1 MLEC MRPL15 MTCH2 MYDGF NIT2 NUDT1 OLA1 OSTC OTULINL OXA1L PTMS RPL15 RPS2 RPS23 SAMM50 SHMT2 SKIC8 SNRNP25 SRM TASL TIPE2 TUBA1B UNC119 VDAC1 VIM WDFY2 WDR77 ZNF385A
Column: SYB2-18-218-s001.pdf-98-SPECC1

Genes (57): ABCE1 APH1A APPL1 ARL5A ATP5F1A ATP5F1B ATP5MC1 C1orf162 CAPG CCT2 CCT6A CLNS1A CNDP2 CNPPD1 DNAJC4 ECHS1 EEF1G ELOVL5 FIBP GDI2 GRSF1 HSD17B10 HSPD1 IL6R IRF5 JAK2 JAML LAP3 LPXN MPC2 MPV17 MRPL4 MRPL9 MZT2A NAGA NANS NDUFB5 NDUFS4 NDUFS8 NSMAF NUBP1 PDCL3 PHB1 PID1 PRDX3 RBPJ RPS18 RPS6KA4 SCNM1 SHTN1 SLC25A6 SNRPF SNX20 SRSF2 SULF2 TPMT YBX1
Column: SYB2-18-218-s001.pdf-99-MRPS24

Genes (57): ACTG1 ARF5 ATP5F1C ATP5MC3 CIMAP1B CLEC11A COMMD8 COX5A CRTAP DPYSL2 EEF1B2 EIF4A1 EIF6 EZR FBL HDAC2 HEXB HINT1 IAH1 IRF8 LSM5 NDUFA10 NDUFS3 NDUFV1 NDUFV2 NFKB1 NHP2 OSGEP PFDN2 PHB2 PRMT1 PSMC4 RAB7A RACK1 RPL10A RPL26 RPL5 RPL8 RPS5 RPS6 RPSA RTF2 SDHD SLC25A3 SNRPA SNRPA1 SNRPD1 SPOP SSR1 SSRP1 TIMM17A TNFSF13 TREX1 TXN2 UBL7 UQCRC2 VPS35
Column: SYB2-18-218-s001.pdf-100-RPS24

Genes (57): AAMP ACTB ATG3 ATP5PB BID BTF3 C1orf54 CAPN2 CCT3 CCT7 CCT8 CPPED1 CRIP1 CSTB EEF1A1 EIF2A EIF3F EIF3I EIF4H ESD FCGRT FDFT1 GPRIN3 GRN GSTP1 HADHA HSPA9 IGSF6 ILF2 LAMTOR2 LSM4 MDH1 MDH2 MEF2C MYADM MYD88 NAPSA NDUFS2 PARVG PHPT1 POLR2E PSMG2 RBM3 RPL18A RPS15 RPS3A RTRAF SDHC SMIM26 SRP72 SUCLG1 TOMM22 TRAPPC6A TTC3 TUFM UBE2N VDAC2
Column: SYB2-18-218-s001.pdf-101-CDC123

Genes (57): AKR1A1 ALKBH7 ANXA1 AP1S2 BANF1 CASP1 CNN2 COX7A2L CYRIB DBI DNAJC15 DOCK10 EEF2 EIF3D EIF3E EIF3H EIF5A GLIPR1 HMGN3 HNRNPA0 HNRNPA1 HNRNPC HNRNPL HSPE1 ID2 IDH2 LDHA LGALS1 NDUFA12 NDUFAB1 NPM1 PDIA6 PPM1G PSMA6 PSMD8 RPL19 RPL3 RPL35 RPL36A RPL37A RPL4 RPL7A RPS4X RPS7 RPS8 RSL1D1 S100A10 SFPQ SMDT1 SNRPB SNX2 SRSF3 SRSF7 SSR3 SUB1 UQCRFS1 VPS29
Column: SYB2-18-218-s001.pdf-102-FAM96A

Genes (57): ATP5PO BRK1 CALM2 CANX CNPY3 COTL1 COX7B COXFA4 CPNE3 ECH1 EIF3K EIF3M FGL2 HIGD2A HNRNPF HSP90AB1 HSP90B1 MT-ND6 NDUFB4 NDUFS7 NUCLEOLIN PCBP2 PFN1 PGLS PPIB PRELID1 PSMB1 RAN RBIS RNASET2 RNF130 RPL10 RPL14 RPL17 RPL23A RPL29 RPL31 RPL32 RPL37 RPL6 RPS10 RPS11 RPS16 RPS19 RPS25 RPS3 SET SNRPG SNX3 SPI1 SRSF9 SSBP1 TAF15 TMSB10 TPI1 UFC1 XRCC6
Column: SYB2-18-218-s001.pdf-103-PSMB6

Genes (55): ACTR3 AHNAK ANXA5 ARPC3 ATP5MC2 ATP5MF ATP5MG CFL1 CHCHD2 CORO1A COX6A1 COX7C EID1 EIF4B ERP29 FXYD5 GAPDH HSPA8 LIMD2 LYZ MIF MS4A6A MT-ATP8 MTDH MZT2B NACA NDUFA13 NDUFB2 PABPC1 RPL11 RPL12 RPL13 RPL13A RPL18 RPL21 RPL22 RPL23 RPL24 RPL27 RPL27A RPL28 RPL35A RPL36 RPL41 RPLP1 RPS13 RPS14 RPS15A RPS21 RPS29 RPS4Y1 RPS9 SEC11A SERBP1 VAMP8
Column: SYB2-18-218-s001.pdf-104-MT-ND4L

Genes (54): ADIPOR1 AHSP ALAS2 BCL2L1 BNIP3L BPGM CA1 CR1L CTNNAL1 DCAF12 DMTN EIF1AY EPB42 FBXO7 FECH GLRX5 GMPR GPR146 GYPA GYPB GYPC HBA1 HBB HBD HBM HBQ1 HEMGN IFI27 IFIT1B ISCA1 MIMS2 MKRN1 MPP1 MXI1 MYL4 NFIX NUDT4 PDZK1IP1 PHOSPHO1 RBM38 RNF10 SELENBP1 SLC14A1 SLC25A37 SLC25A39 SLC4A1 SMIM1 SNCA STRADB TENT5C TMOD1 TRIM58 UBB YBX3
Column: SYB2-18-218-s001.pdf-105-HBA2

Genes (56): ACP1 ASCC2 BAG1 BLVRB BSG C9orf78 CA2 CAT CCNDBP1 CDC34 CHPT1 CISD2 CLIC2 CNPPD1 DCUN1D1 DPM2 EIF1B EMC3 EPB41 FKBP8 GABARAPL2 GLUL GNLY GUK1 H1-2 HAGH HBG2 JAZF1 LGALS3 MAP1LC3B MAP2K3 MOSPD1 NCOA4 OPTN PINK1 PITHD1 PRDX2 PSMF1 R3HDM4 RAD23A RGCC RIOK3 RPIA SEC62 SELENOK SESN3 SIAH2 SLC38A5 SOD1 TCP11L2 TERF2IP TSPAN5 UBE2H VCF1 YOD1 YPEL3
Column: SYB2-18-218-s001.pdf-106-GSPT1

Genes (57): ABHD17A ADGRG1 AKR1C3 APMAP APOBEC3G ARL4C CCL4 CCL5 CD247 CD7 CLIC3 CMC1 CST7 CTSW CX3CR1 DDIT4 DENND2D EVL FCGR3A FGFBP2 GNPTAB GZMA GZMB GZMH GZMM HOPX IFITM1 IGFBP7 IL2RB IL2RG JAK1 KLRB1 KLRC1 KLRD1 KLRF1 MATK NCR3 PLAAT4 PRF1 PRSS23 PTGDR PTGDS PTPRCAP PYHIN1 RAC2 S1PR5 SAMD3 SH2D1B SKAP1 SPON2 STK17A SYNE2 TBX21 TTC38 XBP1 XCL2 ZAP70
Column: SYB2-18-218-s001.pdf-107-NKG7

Genes (55): ABI3 ARPC5L C1orf21 CALR CD160 CD300A CD38 CD81 CEP78 CHST12 CLEC2B CTSC CXXC5 EFHD2 ETS1 FCRL6 GBP5 GNG2 HCST HLA-A HLA-B HSPA8 ID2 IL32 ITGB7 KLF2 KLRG1 LBH LCK LITAF LY6E MBP MYBL1 MYOM2 NCR1 NFATC2 NHERF1 PDIA3 PLEKHF1 PRKCH RORA RUNX3 SH2D2A SLFN5 SPN STAT4 SUN2 SYTL1 SYTL3 TGFBR3 TLE5 TXK TXNIP XCL1 ZNF600
Column: SYB2-18-218-s001.pdf-108-PTPN4

Genes (55): ADRB2 ANXA6 ARHGEF3 B2M BIN1 CALM1 CCL3 CD2 CD244 CD47 CD53 CDK2AP2 CHST2 DHRS7 DIP2A EOMES FASLG FCMR FKBP11 GIMAP7 GPR65 HLA-C HMOX2 HSH2D HSPA5 IFITM2 KIR3DL1 KLRC3 LAIR2 MCTP2 MT-ATP8 MT-ND4L MYL12A NMUR1 OPTN PAXX PFN1 PPIB PPP3CC PRMT2 PTGER2 PTPRC RASAL3 RHOC RNF125 S1PR1 SYNE1 TBC1D10C TFDP2 TIGIT TMIGD2 TPST2 TSEN54 UBB UCP2
Column: SYB2-18-218-s001.pdf-109-RASSF1

Genes (56): ACAA2 ARAP2 ARID5A ATP2B4 BIN2 BTN3A2 CBLB CCDC107 CCND2 CD320 CD69 CD96 CYFIP2 CYRIB FCRL3 GFOD1 GIMAP5 GYPC H4C3 HDDC2 IL18RAP ITGB2 LLGL2 LPCAT1 NCALD NCAM1 NUCLEOLIN OSTF1 PARP15 PILRB PIM1 PITPNC1 PLAC8 PLEK PLEKHA1 POFUT4 PPP1CA PPP1R18 PPP2R2B PRDM1 PRKACB PSMB9 PSME1 RAB29 RASA3 RFTN1 RHOF SASH3 SH2D1A SH3BP5 SLAMF7 SLC38A1 SYTL2 TAP1 TRAF3IP3 USP28
Column: SYB2-18-218-s001.pdf-110-MALAT1

Genes (51): ADAMTS1 ADGRG5 AGK C12orf75 CAPN12 CARD11 CCDC28B CCND3 CD99 CXCR2 DHRS3 DTHD1 ENPP4 F2R FEZ1 GATA3 GK5 GLCCI1 HLA-E IKZF3 KIR2DL1 KIR2DL2 KIR2DL3 KLF12 MIB2 MLC1 MMP23B NPRL2 OSBPL5 PAM PDGFD PRR5 PRR5L PTPN22 PTPN7 RAP1B RGS3 RHOBTB3 RPL3 RPS27 RRAS2 SLAMF6 SLCO4C1 SLFN12L TNFRSF18 TNIK TOX YES1 YPEL1 ZBP1 ZBTB16
Column: SYB2-18-218-s001.pdf-111-AC006129_2

Genes (56): ABCB1 ACAP1 ADAM8 ALOX5AP AOAH APBA2 ATM CCDC102A CCDC88C CDK17 CIRBP CLIC1 CLSTN3 COLQ CORO1A CXCR1 DBI DOK2 FYN GPR68 HENMT1 HMGN3 HOXB4 HSP90B1 IGF2R IKZF2 IL16 ISG20 JAKMIP2 KIF21A KLRK1 LAT LGR6 MAPRE2 MT-ND5 MVD NEIL1 PPIA PRKCQ RALY RAMP1 RCN2 RNF213 RPA2 RPS3 S100B SBK1 SIGIRR SSR2 STARD3NL STK4 TBC1D31 TES TMC8 TSPOAP1 ZNF595
Column: SYB2-18-218-s001.pdf-112-PLEKHG3

Genes (53): ARHGEF1 ARHGEF9 ARL6IP1 BUB3 BZW1 CISD3 CYBA CYTIP DDX5 DEF6 DUSP2 EIF3G FUS HNRNPA1 HNRNPF HOXB2 IRF1 ITGAL KIFAP3 LIMD2 LYAR MAT2B MLLT6 MRPS6 MT-CO1 MT-ND6 MYL12B NAALADL1 NDUFB2 NFATC3 PARP8 PCBP1 PLAAT3 POLR3GL PSMB10 RALGDS RASA2 RBL2 RMDN3 RNF167 SDF4 SELPLG SIDT1 SNTB2 SRPK2 TMEM109 TRAPPC10 TSTD1 UCHL5 USP11 UTRN YWHAZ ZNF276
Column: SYB2-18-218-s001.pdf-113-KLHDC4

Genes (57): ACTR3 ADD1 ADH5 ARHGAP25 ARPC2 ATP8A1 BSG BTN3A1 C19orf12 CCDC85B CD164 CDC42SE1 CYB5B DNAJC1 EBP FAM107B FAM43A FCGR3B GIMAP4 H1-3 HLA-F HNRNPA2B1 ICAM2 IL18R1 IMP3 IQGAP2 ITK LCP2 LNPEP MIF MSN MT-CYB MYLIP OFD1 PDIA6 PIK3R1 PSMB8 PTPRA RAB37 RAB9A RAP1GAP2 RNF126 RPL23A SCML4 STK10 STK26 TAGAP TGFBR1 TMED9 TPD52 TRIB2 TSPAN2 TUBB YARS1 ZFYVE28 ZNF22 ZNF428
Column: SYB2-18-218-s001.pdf-114-MANF

Genes (55): ACTG1 ARHGAP9 BANF1 BHLHE40 BTG1 C12orf57 CD63 CERS4 CFL1 CSK CTDSP1 DDOST DRAP1 DSTN EPC1 GBP4 GOLGA8B GPATCH8 HNRNPDL ICAM3 IL12RB1 ITCH LMAN2 LPAR5 MAP3K8 MAPK1 MEAF6 MRFAP1L1 NDUFA12 NDUFV1 PAFAH2 PTPN12 PXN RASSF5 RBM38 RBM39 RINL RPS27A RPSA SACM1L SCP2 SDF2L1 SET SLC44A2 SOCS2 SPCS2 SRGN STX8 SUMO2 SYNRG TNFSF14 TRAF5 TSPAN32 VAV3 ZFP36L2
Column: SYB2-18-218-s001.pdf-115-GPR141

Genes (55): AAK1 ACTN4 ADA ADD3 ARF6 ASCL2 BATF BST2 CASP8 CCSER2 CCT2 CYCS DAXX DDX6 DERL1 DTNBP1 ECH1 EIF5A ERG28 FBXO6 GIMAP6 GSAP H3-3B HMGN1 HSP90AA1 INPP4A LIME1 MACF1 MAP2K2 MED10 MTG1 NDUFB7 NEDD9 NPC1 NPM1 NT5C PNRC1 POLR2G PPP2R5C PSMA5 RNPS1 RPS29 SELENOK TAF7 TBCB TC2N TMC6 TMEM35B TMEM59 TRPV2 TSPAN5 UAP1 UBC YWHAQ ZMYND11
Column: SYB2-18-218-s001.pdf-116-CYTH1

Genes (57): AKR1B1 APOBEC3C ARHGDIB ARIH2 ATP5IF1 BCL2L1 CDC25B CELF2 CLDND1 CMKLR1 CTBP2 DAD1 DNAJB14 EPB41 H1-4 HAVCR2 HNRNPA0 HNRNPL IDI1 IDS INPP5D ITGA6 ITM2A KAT6B KMT2E LPIN1 LRP10 LRRC8A LSP1 MIEN1 MNAT1 MRPL10 NAP1L4 NUCB2 ODF2L PPP1R12A PPP2R1A PRMT1 PRPF38B PSMA6 PSME2 PTGER4 PUF60 RAN RBM8A SAMD9 SHFL SHISA5 SIRT2 SNRK SRSF11 TECR TERF2IP TMED10 UBE2V1 URI1 WIPF1
Column: SYB2-18-218-s001.pdf-117-SUB1

Genes (56): AKNA APBB1IP ARHGAP15 ATP8B4 BMAL1 BRD2 CTBP1 CYB561D2 DCAF5 DIAPH1 DNAJC8 EIF4A2 ERN1 EWSR1 FNTA GIPC1 GLS GPHRB GPRIN3 GUK1 HNRNPR IDH2 IVNS1ABP KRT10 MATR3 MGAT4A MYDGF NUCKS1 OCIAD2 ORAI1 P4HB PIK3R5 PRKD2 PSMB1 RASGRP1 RBBP7 RO60 RPS19 SLC25A38 SNRPB SNRPD2 SP140 SPOCK2 SPTAN1 SRP9 THRAP3 TOMM5 TRANK1 TSEN15 UBLCP1 USB1 VPS13A VPS26A VPS37B YPEL3 ZBTB38
Column: SYB2-18-218-s001.pdf-118-TADA3

Paper: PMC11665843 (part 1 of 2)
